Gene lists read by software from the paper's tables and supplementary files (Rummagene). Names were converted to human gene symbols, whatever the organism studied; row order is not kept.

Genes (84): CRYL1, ADAMTS7, SLC16A9, TIA1, ATP8B2, NUP210L, MYCBP, ANKRD10, WDR90, DLG4, PLCB2, VGLL3, PDE10A, ACKR3, DNASE1L3, CLCF1, ZNF333, APBA3, TOP3B, MICAL1, TOMM7, TNXB, C1QB, ZBP1, RYR1, RAB44, COL6A1, PDE2A, ITGB3, ERFE, CTSE, SLC39A8, CIAO3, ANO8, ZSWIM6, JAK3, SNRNP70, COL16A1, GRAMD1B, SYT12, IRF8, COL4A1, CEP131, SDCBP2, CLK2, PREX1, ENTPD6, SLC16A5, MCF2L, NMU, TNNT2, NPTX2, SDHAF4, GALNT16, CRISP2, C1QA, CLK1, TPCN2, SLC37A2, LAT, THBS2, DENND1C, SLC8B1, FN1, FGFR1, PLXNA3, LLGL1, EHBP1L1, HSPB8, KIF7, CYTH4, NAAA, SLC10A2, MMP25, COL4A2, PNPLA2, STAC, ACAP1, FER1L5, ELOVL2, AKR1E2, ACHE, HSD11B1, TPBG
Column: 12864_2021_7701_MOESM1_ESM.xlsx-Differentially_expressed_genes-Gene_symbol
Caption: subfertile and fertile mares without clinical signs of uterine diseases. Using Edge R analysis, **1**  Additional file 1. Differentially expressed genes (DEGs) in cytobrush samples collected from subfertile vs. fertile mares

Genes (92): EHBP1L1, MSLN, ACAP1, CRYL1, MCF2L, PREX1, ACHE, C1QB, SLC8B1, COL4A2, NPTX2, ZBP1, ULBP3, DNASE1L3, RAB44, LAT, ACKR3, C1QA, SDCBP2, MICAL1, RYR1, FGFR1, ANKRD10, SLC10A2, ERFE, CIAO3, NUP210L, CRISP2, SYT12, AKR1E2, ITGB3, MMP25, CEP131, ANO8, JAK3, TNXB, ENPP3, KIF7, THBS2, PLCB2, PDE2A, APBA3, LLGL1, CLK1, GRAMD1B, STAC, MYCBP, COL4A1, NMU, GALNT16, TNNT2, SLC16A5, ADAMTS7, SLC37A2, ATP8B2, TPCN2, VGLL3, CLCF1, SDHAF4, ZSWIM6, DLG4, AKR1C4, FN1, PNPLA2, HSD11B1, TIA1, RPL21, COL6A1, NAAA, FER1L5, TPBG, ENTPD6, SLC39A8, DENND1C, CYTH4, PDE10A, TOP3B, HLA-A, ELOVL2, PLXNA3, CLK2, CTSE, SLC16A9, MZT2B, IRF8, RPS17, TOMM7, COL16A1, ZNF333, HSPB8, SNRNP70, WDR90
Column: 12864_2021_7701_MOESM1_ESM.xlsx-Differentially_expressed_genes-Gene_symbol_1

Genes (10): PDE10A, SLC10A2, ITGB3, SLC16A9, COL6A1, ENPP3, THBS2, MMP25, ACKR3, FN1
Column: 12864_2021_Article_7701.nxml--Gene_symbol
Caption: Expression differences found by RNA-sequencing were confirmed by qRT-PCR for 10 selected DEGs (Table **4**)  Quantification of selected genes with quantitative real-time RT-PCR and comparison with RNA sequencing resultsLog2 FCSLC10A2SLC16A9ITGB3THBS2FN1COL6A1ACKR3PDE10AMMP25ENPP3

Genes (57): DNASE1L3, TOP3B, ANKRD10, ZBP1, C1QB, AKR1E2, CIAO3, JAK3, FER1L5, THBS2, TNNT2, PLCB2, ENPP3, IRF8, CLK1, PLXNA3, MMP25, ADAMTS7, ZNF333, TIA1, LAT, COL4A2, KIF7, TPCN2, ACKR3, DLG4, CLK2, ANO8, CEP131, HLA-A, NUP210L, PDE10A, C1QA, CYTH4, NAAA, EHBP1L1, RYR1, WDR90, ACAP1, COL4A1, SLC8B1, PREX1, MZT2B, LLGL1, SNRNP70, ENTPD6, TNXB, VGLL3, DENND1C, RAB44, COL6A1, GRAMD1B, COL16A1, FN1, MCF2L, APBA3, MICAL1
Column: 12864_2021_Article_7701.nxml--Human_gene_symbol

Paper: PMC8141133
